Paper: PMC12386991
Source: Rummagene, which extracts columns of genes from supplementary tables. Genes are given as human symbols even where the study used another organism, and not in the table's order.

Column: ijms-26-08022.nxml-Table_2-Antigen
Genes (8): CD226, CD274, KLRK1, NECTIN2, CD4, CD8A, TIGIT, PVR
